Paper: PMC2566318
Gene lists read by software from the paper's tables and supplementary files (Rummagene). Names were converted to human gene symbols, whatever the organism studied; row order is not kept.

Column: 1471-2164-9-421.nxml--Gene
Caption: examined for liver samples from Exp.1 (n = 4 fed Zn150 and n = **3**)  Real time RT-PCR primers used for DDRT-PCR and microarray confirmationaCPB2GSTM4HSP70.2ORM1PRDX4GAPDH18Sb18S
Genes (5): ORM1, GAPDH, PRDX4, GSTM4, CPB2
